Gene lists read by software from the paper's tables and supplementary files (Rummagene). Names were converted to human gene symbols, whatever the organism studied; row order is not kept.

Genes (1643): AVEN CYREN H4C6 INAFM1 FAHD1 CHMP2B PXMP2 RBM23 TAF1D ZC3HAV1 HAUS2 ATP5MC2 ZNF528 CHAF1A PDCD6IP EFCAB11 GSDMB NLRC4 IFITM1 STRBP ATP5PB DDX18 NAP1L1 RABL2B RCHY1 KANK1 ZNRF3 NDUFAF8 AGMAT SNX2 RBFA RPH3AL OR10A2 FTL VPS13C ATRAID ZNF559 ASL GGA1 ZNF695 TIPRL FKBP5 PLA2G4C ACCS BSG RAB27A SWI5 LRPAP1 SKA3 CHTF18 ZNFX1 CCT8 TRIP10 SKP1 CAND2 SRP72 SCD5 FAM228B TFG WDR4 SLC13A4 DIP2A MRPS18C MRPL14 MARCKS PRR4 ZFP36L2 LDLRAP1 TNKS LAMC1 PRDX5 SNRPN MYBPC2 TINAG PIGP HAGH RMND5A CYB5A MAPK12 TNFRSF17 TIMM22 CRTC3 SRA1 ITM2B TBC1D4 HLA-DQA1 SLC68A1 UPF2 MACC1 FAM161A TTC12 TPM4 CAV2 PPAN-P2RY11 TRIM66 ATP6V1E2 BBS2 SLC71A2 SERPINB9 ITGB7 TRIM39-RPP21 ZFP90 SKIC3 RNASEK UPF3A STK3 TAP2 FASTKD4 GLIS3 ATP5PO RNF169 SLFN12 ARHGAP10 GOLT1B REP15 IVD CATSPER2 DNAJC16 TBC1D3 ZFYVE19 TMTC4 GFM2 GBP4 PAFAH1B2 CENPU SELENOW CHL1 TESPA1 CERK NDUFA12 MRPS7 SKAP1 DDTL ERGIC3 APOC2 THOC3 HMBOX1 IDH2 NLE1 ADGRE2 BMP8B RIBC2 EZR UCHL3 CHCHD2 SANBR ZNF117 ATM NEDD9 DRC8 SESTD1 OR7D2 GLRX5 BEND6 IGF1 CD47 PEPD CERS4 RPS27L MCM3AP CCDC200 HNF4G RPS7 SLC39A11 ZNF3 GCNT3 UCHL1 MRPL48 PRPF6 DGKI LILRB3 ZDBF2 CDC42 ASRGL1 TSPO HMGB1 TMA16 ATF5 MGST2 KPNA6 ATP1B1 C6orf52 RPL22L1 CNDP2 C11orf71 RPL30 RSPH10B2 SELL PBX3 TTC4 ZNF783 RBMS3 RAB8A AGA MEI1 SURF1 ZNF214 SPART BID SH3TC1 DEF8 DDX59 CFL2 ADGRV1 TMEM273 STIM2 TMEM14C RPS6KA2 DLGAP4 HLA-DQB1 ATG101 LY86 KANSL1 SPCS3 SLC25A46 TP73 ZNF738 SERHL2 DEMA1 HIBCH CNTLN ZNF544 TPST1 REX1BD NMRK1 CEP57 RPS25 FDX1 LDAH DNPH1 POFUT3 IFI27L2 NIPAL2 TMEM119 SH3YL1 PRMT2 POLE4 MFF SMIM19 CYP4V2 CCL22 SLC37A2 NUDT14 RPL41 HMGCL TAPBP GSTM2 S100A6 H1-3 LY75 CLDN7 COLGALT1 CCDC13 BIRC5 IL17RC ZNF670 PILRB BAK1 RHD AKIP1 GBP3 POLR3K ZNF79 CLNK ATP6V0E2 CCDC50 ZNF492 NPLOC4 CTNND1 ZNF211 PLAC8 MAST3 DECR2 CCDC74A ZNF652 RNFT1 CFAP97 FAH TEN1 ZNG1A XBP1 DDX51 NAALADL2 LNPEP CHAMP1 MAPK8IP3 LZIC BLK ARID3A MRPS16 H2AJ ZNHIT6 POU2AF1 SSR2 PAX8 CCHCR1 SYNGR1 ULK4 NME2 RMI2 NOMO3 CFDP1 SEMA4G ALDH5A1 CLDN23 SPSB2 CD38 PPP1R15A TRABD SPN PIDD1 AGBL3 GSTM3 ANKS6 ZNF730 CRYZ PTGR2 SNURF DUS3L MCAT EIF2B1 RPS20 NDUFA3 DSE ZNF600 DCAF13 MRPL41 C19orf12 TIMM10 PIK3R5 DAD1 CYP1B1 PHIP KLRB1 ZSWIM7 WASHC2A GCAT LTO1 IFT74 CHLSN ALG8 PRELID3B ZC2HC1A RPL7L1 NUDT22 TCP11L1 DGKH OGFOD2 RBM19 RPS6 MRPL17 RPL15 SMIM14 NDUFA8 NFIC ADAM15 LGALS9 GBP2 POLR1D CCDC57 DNLZ CALCOCO1 DTD1 HOOK1 MS4A1 ARHGDIB POLR2L RAMP1 EVI2B LRRC27 SBF2 PVRIG FBH1 NID1 PIWIL4 CTSB MZT2A NSMCE4A ARHGEF3 PPIP5K2 MMUT APRT CCND1 STAMBPL1 NPM1 ZNF132 S100Z PITRM1 EMB HEBP2 MAP3K10 UBE2M PARP15 DDT LRRFIP1 AGAP4 NDUFA2 ARHGEF35 LIPH ZNHIT3 FCRLA ACTR8 ZNF404 DNTTIP2 MT1E JUND GLDC LRRD1 APH1B ABCA7 MTRF1L ABCD4 CISD2 PIEZO2 POMZP3 NEK6 DHFR GSDME GPR180 EPHX2 TRIOBP PPA2 CKLF-CMTM1 EPS8L2 RAPGEF5 RPS10 NOP56 TMCO4 ST7L MBIP ITGB8 HLA-DRB5 MEF2B BTNL9 OXLD1 VAMP4 THEMIS2 RRP7A KIF9 GPATCH2L IL2RA TRIM47 S100A13 N4BP3 DDIAS MTHFD1 CPA4 NCF1 RFTN1 ASNSD1 LIME1 SLC25A16 COQ5 COL9A2 SESN3 IKZF1 ITPA ZNF66 ACAA2 KRABD5 TNFRSF13C MAP1B MSH3 CORT ISG15 NUDT2 DNMBP MAPK1 SAMHD1 MEAF6 STYXL1 CEP41 FLVCR1 AKR1B1 RCC1L OXER1 MRPL36 DOK3 COG6 LRRC37A TMEM18 SHROOM3 SLFN5 TRIM69 PIGQ CMBL FLII CAMK2D DDX39A METRN NOP53 NCLN GCSH MAPK3 IRAG2 PDLIM1 NOM1 FAM184B STX10 ADAP2 ZNF714 HMMR RPS14 YES1 AAK1 SYCP3 PEG10 SENP5 CFLAR CACNA1E TTC38 CYB5R2 AOPEP GSTP1 ARMC1 TPD52 H2AC6 KIF16B ANKLE1 FASTKD3 PIEZO1 XYLT2 SLFN12L MGMT FAM174C KIAA0930 TK2 RPS28 SPA17 COX7A2L TRIM5 NLRC3 UBXN11 PIMREG WASHC4 STAP2 MTHFS ZNG1F DTX3L ISOC2 LYLDT1 CENPN KLK1 ALKBH4 IQCB1 TNFSF13 FKBP4 STK17A TES TOP3B MEIOB NBPF3 ATF7IP2 ATP9B AMACR MKI67 COX17 CHPT1 ADPGK PDXDC1 FTSJ3 COMT RPA1 KDELR3 ADI1 AKAP13 PARP14 CHMP4C MLH3 MOB1A PINX1 TAMM41 TNFSF12-TNFSF13 PCGF3 SRP14 SLC35B4 CCDC137 ERICH1 UGDH GALNT10 CCDC134 TNRC6C CTSC PEX2 RGS10 MPI NEK4 SELENOP ZNF124 RPSA MOB3B ARL11 TUBB2A CDK19 ERAP2 FRMD4A SLFN13 BFSP2 EHD4 ME2 MGLL ST3GAL2 COL24A1 ST6GALNAC4 CDC42EP3 RPL13A ACADS XXYLT1 KGD4 POLR3B TSC2 IRF4 CCT6B GUCD1 THG1L TJP2 ZNF260 PSMG4 SPIB KDM1A TYMP ST6GALNAC2 EEF1AKMT2 SLC29A2 CKAP2 ZNF598 ZNF165 CARMIL1 LMO2 PAG1 FZD6 WDR38 SLC2A1 TMEM106B TEAD2 CYP51A1 PPARG ACTR2 HEATR6 LRRCC1 MINK1 FIBP ZNF793 ARHGAP22 APOL2 BCR CD180 AKNA PHLDB3 ID3 CLDN12 MXD3 DENND6B TCP1 HADHA HMSD TSPAN33 EIF6 MTG2 RAB24 GPRC5C NIPA2 AIMP1 NBEAL1 GTF2F1 CCDC126 CHST3 AHI1 LEPROT KLHDC4 UNC93B1 SRP54 TLDC2 SIRT4 ZNF302 RSF1 YME1L1 TRIM13 PM20D2 RPL8 LARS1 QDPR ZNF223 MPZL3 GAA SNAPC1 TIPIN NEFH SEC11C LTA TNFSF10 GPNMB LPIN1 TRIM73 HPS3 DOCK10 ZNF684 RSPH10B POLR2J2 UBA6 SP4 ABHD2 FRA10AC1 SNED1 ACKR4 LTA4H STK33 ATG10 MZT2B CNOT4 MRPL34 AXIN2 TIMM10B MPHOSPH6 NCF2 RPS26 TPCN2 C1QTNF9B NDUFA10 YBX3 TNFRSF1A MYBL2 H1-2 CNR2 ZSCAN23 KLF12 RPL9 UBR7 MYCBPAP FCGR2B PAAF1 RNH1 TUBB GAPDH KATNAL2 RBAK-RBAKDN STK17B UBE2Z PCSK7 TFPT ARL14EP DNAI3 BBOF1 MCOLN2 ABRAXAS1 SDHAF3 CCDC38 C5orf63 CCDC122 CKLF SRGN SH3BP5 UQCRQ WDR41 DMAP1 CHURC1-FNTB MTERF4 SERF2 EFCAB13 ZNF502 MCFD2 TMEM120A CSTB RNF39 MCC B4GALNT3 TMEM50B CGREF1 TSTD1 NOP14 SHLD2 CCR7 ZNF554 LPAR6 ORAI2 PLEKHG7 ALDH7A1 DGUOK METTL27 SNAP23 ARPC1B AARSD1 DNASE1L3 PRR29 KRI1 HCAR3 CIAO3 MCM9 ICE2 SYCE3 HMGA1 GNL2 TREX1 CCDC171 LCP1 KCTD10 ZNF254 ACYP2 HLA-C MAD2L2 NKIRAS1 RPP40 YBEY RAB29 VIM LAMTOR4 CCDC18 RBMS2 ANKRD12 NLRP1 GINS2 LONP1 ZNF658 DDX54 GINM1 ZNF286A PRIM1 RPL12 DUSP14 ATP5MF HDHD2 STRAP MBP RPL38 BTBD9 PARK7 PTER PEX6 NRGN GSTM4 SCLY NMNAT3 CLHC1 HDGFL3 SLAIN1 MYOM2 LIN52 SAXO2 MBOAT2 TNRC6B PTEN TOP2B HDDC3 METTL22 STYX HSH2D TMEM68 ZNF879 TNFSF12 TMEM70 GTF2H2 ANXA6 B4GALT7 ESYT2 ATP6V0D1 ST3GAL5 COA1 MDGA1 MTHFR SMC2 HOXB2 FAM53A TCF19 MOXD1 AP3M2 LAPTM4B ERV3-1 DOCK2 RPS16 SMU1 PGAP6 APBB1IP CKAP4 KPNA4 ERAP1 RBCK1 PHC2 TMEM200A KLKB1 GSPT1 CENPQ TBCK RUBCNL HSBP1L1 POLK FAM184A PPP1R14B CD81 GHRL NET1 SPATA20 CPM ZNF429 CCND2 ZCRB1 EPRS1 HLA-DRA NT5DC2 MRPL52 ALPK2 OXCT2 ANKRD36 NAA38 ARHGAP27 ECE2 QRSL1 GUF1 TSPYL1 MTG1 LILRA6 TWSG1 ZNF568 ZNF85 IRF1 DDX39B MRPL39 CCDC186 CST3 AGRN PLXDC2 GSTO1 SLAMF7 GBP1 BTN3A1 H2AC13 AMPH IMMP2L LRRC61 PIAS2 AKR1A1 LTB4R EBI3 LRRC23 HNRNPU TRAPPC2L SCO2 GSTM1 CCP110 SYTL1 NIPA1 PPARGC1B ALMS1 HEPHL1 PPP4R4 WDR18 PPIA KCNMB3 GTPBP8 GALC TMEM44 TMEM140 CAPZA1 MRI1 SPATC1L ZNF90 CHD1L RRN3 NDUFAF1 CD55 APIP CBX3 HLA-DMA ANAPC13 RAB20 PACSIN2 LHFPL2 RPL37A PRORP NCR3 TCHP MIX23 SQSTM1 EIF1AD ZNF83 ISCU COX20 ELOVL5 TRPV3 PDIA6 SLAMF6 GTF2IRD2 UBXN6 TNFSF14 CNN2 TRAPPC4 IL10RB EDEM1 CD84 TMEM132A BST2 VRK3 IFI27L1 NQO2 LGALS2 SNX27 METTL26 ZNF215 SIRAL2 LRMDA MED16 B4GALT1 HIGD2A FBXO30 CCDC32 HLA-DPB1 MYO5A CPNE7 UPK3BL1 APOBEC3B SYK GNRHR CLN3 VAC14 IFT57 KIAA0513 VLDLR TOX4 PRKAR1B DCTN5 RASGRP3 CRELD2 PRR13 PRPF19 TAX1BP3 CAMK2G CARD9 PGM1 ZNF749 SIRPA PGAM1 SORBS2 MGST1 ORMDL3 NDUFS5 SSTR2 RPP21 ACVR2B BBX MGST3 USP40 USP48 EVL ANO9 CCDC85B GPS2 ECHDC2 SNUPN RAC1 TNFSF11 CCR6 H6PD DDRGK1 SLC7A7 ALOX12 RPL3 TTC24 TSGA10 TAF13 PGPEP1 SP140 FBXL18 SH2B3 PELO PRPF40A PDXK BRD2 POLR1H CDKN2A POP1 BCL2A1 TPRG1 GNL3 CYFIP1 FLYWCH1 GSKIP MIER3 RAB31 USP22 DHRS11 STK32C FLCN GRAMD1A CPT1B GIMAP8 ARAP2 ZNF718 SMN2 ACADM SREK1IP1 FN3KRP CPNE8 HSPB1 PTS S100A4 NSA2 ZNF721 NT5C3B SP110 H1-10 PCMTD1 GFM1 GGCT XRRA1 UGT2B17 MRPL42 ZNF665 TLK1 SLC35F2 DOK6 CR2 GSTT1 ENOSF1 SWAP70 MXRA7 ZNF660 DHRS4 ZNF761 PTCH1 RPS10-NUDT3 LIG1 BAG6 POLR2J NDUFB2 IMMT COTL1 FAM114A1 DYRK4 GSDMD RPL18A RILPL2 ENTPD1 PTPN6 MRPL54 RAB3IP HLA-B TMEM128 CD27 SCCPDH ZNF257 ICAM2 KHNYN UTS2 KDELR2 MEST INSL3 CTBP2 PPIL3 METTL8 MIDEAS HSDL2 GTPBP10 ARL4C ZP3 STOM STMP1 LRRC28 CTSS CSNK2A2 CD82 ZC3H7A ACTG1 ARL17B HSPA14 TFRC SHOX2 SLC1A3 LCK OR10A4 BCL11A DHRS4L2 CRYBB2 PTMA BORCS8-MEF2B SMARCA4 SSR3 DSG2 GPX1 SRI HDAC10 PTK2B C1orf115 BLOC1S5 SPATS2L BBIP1 FERMT3 CCL3 ABCA12 MB21D2 CC2D2A C11orf21 MICA GOLGA8B CRIP1 ZNF284 PARP4 ALG1L2 GRB2 LCLAT1 DMAC2 BRICD5 TSPAN4 NTPCR OMA1 MACROD2 TEX9 DTNBP1 MYO19 GNAS ATP23 FCGR2C RGS19 ABCB6 GATAD1 TFB1M SLC25A41 LRIG2 EIF2A STK4 CARS1 JAML GALNS FNTB MMAB SLC25A26 PTGES3L-AARSD1 SCAMP5 SETD9 GNB5 CD226 NUDT12 CDC42BPA ZNF880 WNK1 ALDH16A1 BAIAP2L1 EVI5L LIAT1 BRK1 DDOST RASSF6 DMAC1 SUPT3H HSD17B12 DENR COPRS ITIH4 CLEC17A LINS1 SUCLG2 DENND10 BCKDHB COMMD6 ZNF138 INPP5B PLEKHM1 HSP90AA1 DDA1 NMRAL1 CPNE1 CYS1 MX2 AP1S1 ARHGAP18 TMED4 UBFD1 MTDH IPO5 C14orf119 CBFA2T3 PDCD4 ZNF626 PPP1R11 TMC6 SERPINB1 SAC3D1 HSD17B7 THAP5 LAMP1 ACTMAP CIAO1 FARP1 BCL2L10 VAMP5 VCL ENC1 FAM3C STAB1 SPRYD4 DND1 EBPL ESAM BTN3A2 FRG1 NME3 CHRNE SQOR TNFAIP8 LILRB1 AARS2 HLA-DRB1 RMND1 MTA3 TUBB6 BCAS4 CHKB NCAPD2 NELFCD POLR1E TTLL12 APOBEC3D EIF2B2 TAF8 TTI2 TVP23C ZNF354A KLHL18 CFAP68 ZNF562 NFKBIA TXLNA HLA-DQA2 PKD1 HEMK1 CIPC PDE6G CARD19 IGF2BP3 GPR108 PAK1 SAR1A MAPDA IFI44L EMC9 WBP1L BRD3OS SERPINH1 RARRES2 GNA12 SLC1A4 NAAA DPP7 TAF1B CRACR2B ATAD3A RHEX CDT1 ANKRD36B PPAT FBXO43 AIM2 ZNF682 MUC20 DNAJC15 REXO2 GPANK1 PWP2 SFXN2 NLN EFR3A CSNK1E MYRFL IFIT3 NEMP2 RIGI METTL4 ZNF772 CDK10 GLRX LAMA2 C12orf75 MFSD6 STAG3 PDZD8 DAB1 TANC1 NOMO1 FAM24B SPON1 RABGGTB HLA-F SBNO1 RPS13 THEM4 PNO1 APOBEC3H MRPS6 NAGK RPL29 HCST CBS SDF2L1 IQGAP2 MX1 CTSH EHMT2 SDHA PCNX2 COX11 NLRC5 BKGD PARP9 ELP2 TTC32 BCAS1 TLR10 RPL27A BCAT1 SLC25A19 ZNF629 SPAG7 LDHC IL32 TKT CHI3L2 PDE5A CCZ1B ANKDD1A CFAP46 CDIP1 SAMD12 PDLIM4 RPL13 ANKRD26 ZNF497 LUZP1 CALHM6 PKHD1L1 COQ2 CTU2 TRA2B TMEM150C SLC2A9 GM2A MIIP PFKP NAB2 TCL1B IRF3 SDCCAG8 NDUFV3 MTLN TIMCC TMEM80 RNASET2 EFNA5 KIAA1586 HIBADH FUCA2 SULT1A1 STAT6 SERPINB10 ZNF419 PIF1 CAT SYCE1L KIAA0040 BACC1 SPOUT1 GPR15 NIBAN1 LDLR TRAM2 HDHD3 ABCA6 SPACA6 MYADM RUFY2 SLC16A9 PEAK3 ZNF593 PYGL TRMT112 SHMT1 DIP2B ANO8 EAF2 HTATIP2 CNOT6L ZNF264 AIRIM HSPE1 FANCL MBD4 CBR1 PLEK LRRIQ3 SPINT2 NUFIP1 CCSER2 C4orf33 H4C3 FCRL5 NME6 ALS2 PPA1 SIAE CAVIN3 PNMA8A EFHB VRK2 CUZD1 TCL1A CNOT9 RELT NME4 MTPN MTR PLGRKT UROS EYA3 COX10 CASP3 FDXR PINK1 ZBTB8A PRMT7 HMGN1 PALM2AKAP2 TOB1 EPSTI1 CARD8 ZNF100 MOAP1 HPF1 HDDC2 PUS3 RASGRF1 LIMD1 PPP2R3C TMEM33 ZRANB1 RUBCN SIDT1 HPS1 SDR39U1 ARHGEF19 TMEM141 RNF135 ARL16 IFITM2 SNRPA1 IGFLR1 PLXNB2 ADGRE1 TMEM245 JADE2 SMCO4 DGKQ NBPF9 TYW1B L1TD1 ZNF91 PSMB2 RNF168 SLC25A23 HLA-A FRK PARP2 CENPS-CORT TAS2R31 TMEM106A TLR6 CDCA7 MASTL GTF3A FCGR2A TRIM26 TTC3 LRRC75A ZNF512B MLST8 TMBIM4 PDIA4 NLRP2 PCP2 TAS2R42 CARS2 DDX17 NAPRT NTAQ1 KIF6 ANXA5 POLE CENPK TPGS2 ZFAND2A F11R TP53 WARS1 SLC12A8 DNAJB6 RNF157 LRWD1 TRAF1 CTTNBP2NL FEM1A IL21R ENDOG CCZ1 CD151 VOPP1 C11orf24 GPR135 SUGP2 SMG9 CCDC66 MANEA ZNF717 NUDT4 H2AC14 NCOR2 ADAMTS12 AP3B1 FAM117B CHST10 PASK PRKD3 ASF1A JOSD1 SERPINB8 HMOX2 CRLF3 HSPD1 CDK14 TP53I3 ATAD3B HLA-DMB SNAP29 NOP16 SMDT1 YWHAZ DYNC2I1 ARL6IP4 PRRC2A TGM5 D2HGDH GPATCH4 SEMA4D RAD1 HLA-DPA1 RALB B3GNT7 ARID5B
Column: mmc4.xlsx-eGenes_Uninfected-GeneName
Caption: a 2-step false discovery rate (FDR) <0.05, we detected 2,265 and 3,326 eGenes, respectively (**Table S3**)  Table S3. eGenes identified in scHi-HOST using RASQUAL, related to Figure 2For each gene, only the lead SNP was retained, then 2-step adjusted p values were applied to all genes. eGenes were defined as genes with lead SNP 2-step p values < 0.05. Data files for eQTLs are available for download from Duke Research Data Repository https://doi.org/10.7924/r4g163n0s

Genes (2406): ZNF593 NASP CDKN2A BMP8B LILRB1 ARPC2 ACTR1A ACADS RPL7L1 ARHGAP18 BCAT2 ALPK2 DNM1L KLHL23 S100A6 MAPDA RBM19 LGALS1 LAD1 TNFSF13B ECHDC3 PPP1R14B GUCY1A1 PLGRKT NDUFA10 TARS2 CSTB IKBIP SLAMF6 TIAM2 PER3 UQCC5 HIGD2A ABCD4 VPS52 CCDC32 SRP14 ZNF346 F13A1 ZNF680 NDUFAF1 PEX7 WIPF1 SVIL TAP2 MARVELD3 ZNF7 ACTL10 SCRN2 RBFA ZNF783 SPARC AHI1 NAA38 ABCA12 ZNF558 CFAP418 FCGR2A ZNF439 COX10 CLMN TMTC1 MAPK12 HYOU1 MCTP2 ACADM GINM1 TRDMT1 HSPE1 DNLZ NDUFAF2 FOXN3 CLNS1A STIMATE-MUSTN1 HEBP2 JOSD1 SPON1 HEMK1 APBB2 LAMP1 AVEN PDLIM2 MEF2B ALKBH4 CLHC1 CLDN7 TRIAP1 TMEM177 SLC5A6 GTF3A NME2 MRPL34 TNFSF10 FNTB IRAK3 ZNF595 PGAM1 REXO2 MIER1 UROS B3GNT2 SAC3D1 CHAMP1 METTL26 SCAMP5 PLOD3 SHLD2 GNAI3 HSP90AA1 MEIG1 RBM23 ATAD3A COG6 PCNX2 PFDN6 FADS3 LINS1 NXN TVP23C NFIC TBC1D4 LPCAT1 MASTL LRMDA ADGRG5 MVP WNK1 SERPINB8 MRPS18C DCBLD1 SP2 TRIM39-RPP21 MGMT PSIP1 CARD14 PRMT7 TXLNA FBXO6 ALMS1 CFAP97 PNO1 HLA-DMB HCST PDCD4 LIAT1 CCL22 DNAJC16 RPF2 SIRT4 AHSA1 CCDC38 SYCP3 MTLN NEK8 RNF24 FCRLA YWHAE TPGS2 PPP2R3C FRG1 FAM3C HLCS S100Z MYRFL CHURC1 EYA3 LACC1 NEIL2 HABP4 TTN ISOC2 LRRFIP1 GAMT ISG20 SLC25A26 PPIP5K2 SQSTM1 ANXA4 NTPCR SRP72 DDTL ERCC5 DHX57 CHD1L GCNT3 SLC25A19 CCT6A MIA MZT2B CEND1 ARL4C CTNNA2 ITGA4 RIGI BTN2A2 SLAIN1 H2AJ TTC9 SPATS2L NDUFA8 PHIP SLC16A10 PIEZO1 DEAF1 PARP10 MTR GFM2 ARHGAP10 ZNF334 LIN52 MGAT3 MTTP SIRPA MRPL35 UQCR10 MTMR7 PKIA POLR2J2 CDK10 TADA3 SERPINB9 BAG6 SUMF2 TTC27 BBS2 SPINT2 MRNIP ZNF709 RARS1 CCDC122 CAND2 RPS10 ASRGL1 RPAIN ZNF785 GSTO1 OXCT2 TBXT VIM TNFSF11 ZNF552 CEBPB ZBTB14 CCDC7 ASS1 ZNF713 CHRNE TMEM63B IZUMO4 BAIAP2L1 NTAQ1 DOCK2 SKA3 RPS8 PIP4K2C ARID5B RRBP1 RPRD2 DGKI AOPEP SPA17 RAB31 ZNF155 CCZ1 S100A13 XAF1 HLA-E GPR108 RPS13 BCAS4 GUCD1 SNRPF ASAP2 BLVRA TUFM NLE1 HACD4 SC5D ZNF443 DMAC2 AIMP1 LHFPL6 PMAIP1 MPHOSPH6 SYTL1 NHLRC3 PCM1 POLE4 PARVB PPIL3 TRAPPC4 DNAAF1 UPF2 POLR1G SLC36A1 AP1S1 SH2B3 MYL12B CTSB RPL3 SETD9 UNC50 MYBPC2 PTPRN2 MYD88 SMARCA4 OXLD1 RNASET2 SELENOW CENPS-CORT SWI5 RAD51 ZNF805 TMEM150C DSC3 BICD1 LRRC24 SERPINB1 TSFM PARP4 KDELR3 MLST8 HDAC1 SPN BTG2 SNRNP27 SKAP1 EPSTI1 PRXL2C CYS1 CARD9 POU2AF3 CENPQ RAB40B NAXD NID1 TESC ABHD14B TMEM106C ECHDC2 OR10A4 GPR135 SAMHD1 CKLF HGS SKIC3 ATP6V0E2 DRC4 ADM5 PMM1 ZNFX1 KIFC1 RPL9 ACTR2 ZNF302 H3-3A MLH1 RPL37A ANKRD42 CCP110 TWSG1 NRROS RNF157 HLA-DRA NBPF3 HMOX2 TLE6 RCBTB1 PRR13 NOMO1 TTC28 MOAP1 ZNF880 MBP ENTPD1 STX10 C9orf78 CENPN SDHAF3 NDUFV3 PTCD2 DAD1 MRPL44 PIGQ LPAR1 ASB2 SNRPN RPL15 PSMB2 PTEN CIB1 DNASE1L3 STAT6 BAK1 RNF39 ERCC1 SKP1 HAGH IL12RB1 TTI2 RNF135 SPTBN1 TNFRSF13B CCDC74A ANKLE1 TMEM38B CCHCR1 GABARAP GDF15 RMND1 RALGPS2 RNF166 DHRS1 RABAC1 ECD RPS28 WDR1 BACC1 FAM187A DDX60 TMEM106A ACTR3B GRAMD1B COPG2 NMNAT1 GMPR CGGBP1 SETX INPP5B IMMP2L MLH3 WFIKKN1 PEPD DSCC1 ZNRF3 KLHL5 RAC2 CALM3 ZNF214 L3MBTL3 RCSD1 C1QBP INF2 SERPINB10 ABHD3 DNPH1 ZNF780A TCL1A TUBB2A THEM4 COPRS RAB15 SMCO4 WDR86 TIMCC ZNF625 IFNGR2 NMT2 B4GALT6 ADAM15 TMEM220 RSBN1L CCND1 CNOT9 TBC1D9B ITPA TRIM66 ARID3A DYNC2I1 SLFN13 DEPDC1B STX8 KLF2 TOX4 UCHL1 ATP9B NAP1L1 SIAE LRRC37A B4GALT7 RGPD8 FLCN NUDT3 EVI2B PC KCNK6 PGS1 C16orf95 ZNF418 SP4 IFITM1 RPS27L CEP41 ARL14EP NQO2 DEXI EXD3 PIWIL4 HFE REP15 GSDMB UNC93B1 LCP1 SEMA4G GIMAP2 YWHAZ ZNF718 PNRC2 CARHSP1 PRKAR1B BRICD5 RMI2 ADAM8 MRPL54 N4BP2 SURF1 TTI1 SBF2 B4GALNT3 MACC1 SNX5 TMEM273 RGMB BLVRB NME6 CCDC134 CD52 TAF1C KLHL22 ABCA3 PDXK LILRB3 CPT1A KIF9 PTCH1 CKAP2 TSPAN33 DSG2 ZNF117 BBX RNF168 EIF3L KDELR2 THAP5 TMEM14C SCAMP4 ERV3-1 ME1 LMO2 RPL22L1 APOBEC3H GTPBP10 KYAT3 DHTKD1 NDUFS5 ACTA2 SUPT5H SYCP2L ARPC5 PIK3R2 RPP21 RPS6 ANKRD36B C1QL3 RAB24 RPL18A DRC8 NEIL1 AGAP4 KCNMB3 CTSH EIF2AK1 PRPF40A ACCS TSPO EPHX2 H1-2 RPH3AL APOBEC3D CSNK2A2 SLC35F2 CGREF1 GNAS PPP1R11 MIX23 PTER BID NBPF9 CCL3 FBH1 JADE2 VCL SCIMP IFI27L1 TRIM69 TCTA ZNF354A TCF7 LRRCC1 HMSD ITGA3 CDKN1A ZC3H12D SIRAL2 CBS ST7L SURF6 SLC12A7 SUPT3H MRPS33 TTC32 DCP2 GPATCH2L TTC38 RPL13 PALMD GSTM1 WASHC2C TIMM44 UPK3BL1 USF2 MAP3K8 ZNF879 TOP2B LAMTOR4 AAMDC UBE2Z GNB5 ANTKMT ENOSF1 SSR2 TFB1M DYNC2LI1 ZNF264 RPS7 DNAJC15 LTA C4orf33 ATP5MC3 COTL1 KLK1 SHQ1 ANKS6 PPA1 CCDC163 MS4A1 CD27 RCC1 ITGB8 UQCC6 MPPE1 SPTLC2 SAPCD2 FCRL4 RAMP1 AP3M2 MRI1 BICD2 STK17B OR2T3 TPM4 RNASEK DR1 BRI3BP MAPKAPK2 KIAA1586 DLG5 NFATC2 SMIM19 FANCD2 ZNF124 PEAK3 TAF1B CRIP1 RPS6KA2 RAD52 RALB MEGF9 TMA16 KHK BCL2L12 SAMD12 SMIM20 ATP6V0D1 GALE ZNF215 BCL7A SRC ZNF497 EPHB1 MLF2 DCBLD2 MYO19 SAXO2 PECR PDCD2 FIBP TMBIM4 ATP5MF CATSPER2 ZCRB1 BLOC1S5 STK33 SQOR SLC37A1 BIRC5 KATNAL2 AGMAT MCOLN2 SPOUT1 SYNE3 PRR29 GSDMD PTGR2 PRELID1 ITPR2 SPACA6 ZNF66 MARCKS CENPU C9orf72 STAMBPL1 ATG101 SERF2 HERC2 ZNF90 TSGA10 SLFN12L TFPT B3GALNT2 ZNF121 FRK MTHFS F11R TIMM10B TRAPPC12 ACAA2 UBE2M CYP51A1 GGCT SLC25A41 CD74 ZNF670 JMY HEPHL1 HLA-B MRPS15 NICOL1 MAX SLC1A4 APRT GOLM1 RASSF2 CSNK1E TSPYL1 TRPM2 KGD4 SLC35D2 TNKS PHF5A TRABD TIPRL WDR90 H6PD ZNF83 RPL13A DTX3L CACNB4 NEFH AIRIM GSR DUS3L CCZ1B NAGLU MTERF4 ABCD2 IGFLR1 SLC66A2 HCAR3 GTF2F1 CHPF IL32 PABPC4 REC8 MB21D2 CFAP157 STK4 SHROOM3 HIPK2 METTL25 CYP4V2 TK2 ZNF562 MMUT SFI1 AXIN2 BMP6 CACNA1D NELFCD PIEZO2 TAMM41 STYXL1 NUDT14 PDIA4 UBA6 ZNF18 HSDL2 SPSB2 COX7A2L VAC14 TIMM10 VSIG2 LRP2BP EMB APOBEC3G PPP4R4 BRWD1 TMEM33 VAMP2 DNAJC9 IL17RB BET1L NSA2 MED8 NOM1 C11orf24 OCIAD1 PCSK7 ATRAID MSRB1 ZNF79 SETD4 SLC25A46 TUBB6 EIF3J CHMP4C METTL13 GHRL FECH POLR3K FKBP4 CCT8 JUND APH1B MAGOHB D2HGDH HLA-DPB1 SH3BP5 BSG LATS2 NME3 PEX6 RASSF6 CPNE7 NCF1 CHL1 RAB5B HDHD5 MDGA1 LYSMD4 PTGES3L-AARSD1 DST MANEA HAAO SMDT1 RHD NUDT4 ZFAND2A LIMD1 TLR10 ARMC10 EIF5A2 PRPSAP2 SEC14L1 PTPRS GGACT PLCB2 HPF1 VLDLR LPIN1 STK17A CD320 TESPA1 YWHAG DNAJB6 HDAC10 THOC3 COL5A1 SP100 NUSAP1 OTULIN A4GALT UPF3A TMCO4 TMOD2 HCLS1 ALOX12 SCAPER SEC23IP NAPRT SHOX2 YWHAB PPIA DAPK1 POFUT3 BLK MIMS1 ZNF320 TNFSF14 HMGCS1 SERPINH1 GCDH ETFA SBNO1 RASGRP3 BEND4 LRRD1 HSPE1-MOB4 CCDC13 NT5C3A KHNYN SP140 RUBCN RPS16 NLRC3 CCR7 SMPD3 MRPL52 CBR1 MTMR9 BIVM ICE2 TMEM128 RAB3D PGAP6 CHAF1A ESYT2 LYLDT1 TSC2 GSTP1 RAB38 PPP2CB NDUFA3 TAGAP KIF16B MRPL32 SLC7A7 SPAG7 GATAD1 MRTO4 IL27RA EXOSC9 CLIP1 LEPROT CUZD1 STIM2 CBFA2T3 APOBEC3B SRGAP1 SLC37A2 TPI1 NAAA NUDT12 EIF6 BFSP2 PIF1 TNFSF13 HMMR KLHL6 METTL9 CARS1 C11orf16 YEATS4 EIF2B2 ABL2 TAGLN2 SYK GNB4 EIF5A PDLIM7 CHCHD2 KRT222 KIAA0930 AICDA AKAP13 CFAP57 NAB2 DSE ESAM BTBD3 BORCS8-MEF2B TRPT1 PRDX5 SRPRB PEX2 EDEM1 WARS1 ARHGAP15 MIDEAS APIP GM2A ELP2 DACT3 ANKRD26 TP53 FCER2 RPS26 LRIG1 ATP1B1 B3GNT7 NAP1L5 ZPBP2 S100A4 APOL2 TINAG SLC31A2 TNFSF12 WBP4 S100A1 VRK3 RSF1 CCDC71L ABCA7 PKD1 ZNF557 STK32C NPM1 EIF2A FIS1 FARP1 TMEM154 MBD3 UFSP2 BIRC3 GPATCH2 CCDC171 WDFY1 FBXL18 SYNE1 RECK ERAP1 GLRX DENR IFNLR1 GPR15 KANSL1 CD151 KCNAB2 SGCE TRIM47 TVP23A SLC27A5 LAPTM5 SCARB2 CWF19L2 TRMT112 NFKBIA CISH RPS25 FLYWCH1 TSLP CYREN FHL3 SLC13A4 HSBP1L1 ISG15 BNIP3 CD163L1 ORAI2 CCDC174 ZNF93 QTGAL ZNF561 HIKESHI SINHCAF XYLT2 DLG1 ACO1 H2AC14 AKR1A1 CLEC16A LRRIQ3 HLA-F ZNF813 USP30 NAGK LTO1 IMPACT FBF1 SLC35E2B STMP1 PAAF1 MAST3 TMEM18 EZR GBP2 RAD9A TMEM141 C12orf75 NT5DC3 ALG1L2 CCDC50 BBOF1 AKR7A2 RAB20 ZNF605 FKBP5 GIMAP8 ABRAXAS1 CCSER1 NOP16 CRTAP ARHGAP45 ZHX2 PLXNC1 ANO5 LONRF1 DDX51 PARP15 CHDH ZP3 PDE5A CORT ERAP2 LRIG2 FES TVP23B PTK2B GLRX5 CYB5A SYCE2 RSAD2 EHHADH ZFPM1 MSH3 RAB3IP RASGRF1 WSB1 IFITM2 AMACR AGPAT2 MFSD6 PIK3AP1 CRYBB2 ZNF91 GNPTAB EGLN3 ARPIN-AP3S2 NUDT18 MZT2A GSDME UBXN2A SRA1 SORBS2 FAM50B HYI ZNF761 INTS10 KLHL18 SERINC4 THG1L HMGB1 MAP4K3 TMEM217 MRPL14 IRF8 LUZP1 USP40 GTF2H5 CERS4 HLA-C AP4M1 CDCA7 CACNA1E TNFSF9 TFAP2E B4GALT5 SSTR2 INTS1 DENND6A RHCE COMMD8 C5orf22 FRMD4A TAS2R31 SLC22A23 MTDH DENND5B SNRPA1 COX20 CCND2 CCDC200 PDIA6 MGRN1 AFMID SP140L ADAP1 CTSC MYO1F AP3S2 CYP2U1 PAFAH1B2 PITRM1 CBX3 SGPP2 TRIM65 BCAS1 TUT4 TIPE1 HLA-DQA1 CD226 CDC37 NMRAL1 TNIP2 ZNF107 IDI2 TES ZNF600 DGAT1 HSPA14 NUDT22 MAMDC4 MCM3AP PYROXD1 IFI30 TICAM1 CHPT1 DDX55 IKBKE ZNF749 SLC15A2 SMAP2 EFHB SMIM14 RPS20 ZNF875 DDX54 RARRES2 PDLIM4 CARD19 PRMT2IP OSGIN2 DDX17 NLN LRRK1 LRRC27 LRWD1 ANO8 OR5H6 ZNF559 PTGER4 RPS10-NUDT3 UBXN6 PXMP2 RELL1 TAF9 FGF2 DENND10 ZFP90 NT5DC2 CLOCK HOXB6 ZNF284 SAR1A FCGR2B FN3KRP TTC3 POLR2L MFHAS1 ATP5PB ATP6V1D TLR6 CENPK MOCS2 BEND6 CCSER2 ZNF658 RNH1 SLC35B4 RXRA CDC7 ZNF608 ZNF804A DNAAF19 DIABLO HERPUD1 SMN2 SGPL1 DHFR GGA1 INPP1 RPP14 AARS2 DCAF13 DNTTIP2 TRIQK MCFD2 HLA-DPA1 TCL1B DTNBP1 MGST2 BTBD9 TRIP6 S100A10 RUBCNL ELOVL5 PRKCB RNF115 ZNF774 NEDD9 PRR5 CDC42BPA STAG3 PPM1M SLC2A13 SPIB CLUL1 FUCA2 BTG1 L3HYPDH HS2ST1 DLGAP4 DENND3 HTATIP2 BTLA GCA LSP1 ZNF544 BATF3 TEN1 ALDH7A1 TTC24 EBPL MRPS6 CARMIL1 BLOC1S3 ZNF775 CHST12 VPS41 TRAPPC2L ZNF257 MTG1 ZC2HC1A MRTFB ZNF793 FLVCR1 H4C3 MOB4 SYNE2 KPNA4 CASP3 ZNF626 FTSJ3 GSPT1 HADHA GOLGA8A IPO5 ACAD11 DECR2 CRYZ TIMM22 BHLHE22 YBX3 RAPGEF5 TNK2 DHRS4 AHRR C14orf119 NCOR2 CHLSN EHMT2 MRPL17 NAALADL2 GATA3 HLA-A HSPD1 ST8SIA1 SERHL2 RHPN1 ZNF429 MSANTD3 CRCP H1-10 PAG1 CMTM6 DGKE FAM177A1 DNAJC18 MOXD1 TANC1 ZNF695 MINK1 GLDC NBPF15 RNASE6 ALKBH7 PFKP PRKD3 KPNA6 GSTT1 AP3B1 CLDN23 DNAH6 EVA1B ATP6V1E1 SERBP1 IFI27L2 ANXA5 SPDYE1 LARS1 WDR38 RTN3 ZNF3 EIF2B1 BBIP1 GNAI2 ZNF35 COCH GAA RNF169 EPRS1 PDCD1LG2 RFLNB HSD17B12 NKIRAS1 ACSL3 RFFL VAV2 YRDC SCCPDH CNOT6L CKAP4 MKLN1 PDE6G NDUFB10 DOK1 TCHP PANX2 TEX9 PUS3 HSH2D LNPEP CERK PHC2 SENP5 EBI3 FLII IL10RB PIGP BTRC FRA10AC1 MAP1LC3B NLRP2 EHD4 ENG TBC1D7 ZNF772 DBN1 PRR4 B4GALT1 CHFR LGALS9 NIPAL3 RNF187 NIPAL2 GSKIP WDR3 ANKRD12 RSPH10B2 MYO5A SESTD1 CMBL DEMA1 GRHPR TRIM5 TPCN2 SSR3 UQCRQ SP110 ARL16 RNFT1 PTPN18 MRPL42 ADAM19 ZMAT3 DCXR TYMP LMTK2 IL7 FAM114A1 OAS3 TUBA1C MGLL CLDN12 TRIM6 REX1BD GOLGA3 MBIP SNX10 DCTN5 TTC4 MYCBP2 TMEM132A MACROD2 SFXN5 COX15 FDXACB1 CDC42BPB PPA2 ITGA1 ARL6IP4 CTSS LCLAT1 MMAB FAM171A1 ENO2 TEAD2 METRN TEAD4 CTNNAL1 RPSA NAGPA ACAT1 TPRG1 ARHGAP12 SHOC2 FBXO43 CPA4 LILRA6 MYH9 ZNF404 COL9A2 PAX8 TMED5 SLC43A3 SMO NDUFA2 CIAO1 PLEKHA7 XRRA1 ATL3 DSTN SDHB BST2 CILK1 ASPSCR1 C15orf40 SANBR EEF1AKMT2 CCPG1 CDC42 LRPPRC ABCB9 PLEKHG5 TMEM123 NMNAT3 TREX1 RAC1 GEMIN5 SLX9 ZNF584 CDRT4 LZIC VAMP5 ZNF280B TFDP2 CTNND1 NCAPD2 TMEM230 KIAA1328 MCMDC2 XRCC2 NOL12 QSOX1 NCF2 SMC2 GSTM2 TBC1D10A RAB27A DIS3 CEP43 GALC PAK1 USP18 GTF2IRD2 KRT10 HNF4G FCRL5 SPRYD4 ADGRV1 EFCAB11 ACKR4 SLC25A1 ZNF154 ARAP2 PTPRCAP BASP1 COL9A3 ATF5 ZNF347 ALG8 RDH13 TNFAIP8 ENTR1 CD79B TPST1 MRPL48 IQCB1 AMPH SLC30A9 CFD ACTG1 ATG10 TMEM91 ARL5B TM6SF1 ZRANB1 ERMP1 PARVG SLC35E4 STOML2 MPC2 BRD2 ZNF391 CYP7B1 CALHM6 SH3TC1 RNF141 LPGAT1 RSPH10B PLEKHN1 ERICH1 USP48 IFT57 PDCD6IP MEAF6 ZNF684 BRK1 EPB41L5 RPP25L VAMP1 QKI POLR1H STRAP DCAKD WASHC4 MIIP ZNF85 ANO9 TRAF1 CNPY2 DHRS11 ZNF132 HMGN1 RPL32 KLRC4-KLRK1 GCSH DLGAP1 ZNF114 HIBCH REEP3 FZD3 RCC1L TMEM147 JAML PEX26 OGFOD2 TOMM40 LACTB2 DGKD ASF1A MXRA7 CLEC17A LMNA MRPS7 H2BC15 TTC23 NAXE ZNF177 DIS3L SAMSN1 CD84 NEB RGS10 ZNF726 CEP57 AIP XRN1 ROGDI ZNF652 ABHD4 MAP3K13 CDIP1 HLA-DRB5 GPX7 TRPV3 FAAP20 TNRC18 RRN3 EFCAB13 UTS2 TUBB PTTG1 NIPAL1 ACP6 PHACTR1 DYNC2I2 DTD1 LTA4H USP22 RMND5A HOMER2 DDX18 ITM2B TST RILPL2 COQ2 CKLF-CMTM1 TNFRSF14 ICAM2 CTTNBP2NL TRAPPC1 GNG7 CFL2 TMTC4 VAMP4 CDC42EP4 CTU2 MRPL39 CD81 ZNF586 TDRD7 NOP56 CADM1 ACSF3 TNFSF12-TNFSF13 TCFL5 AGBL3 NME4 KLRK1 NPFF CHURC1-FNTB GBP1 AHNAK PUS7 MELTF TUBB2B ARSA IL4I1 RPL29 CTBP2 L1TD1 GBP3 PDLIM1 KCTD10 SYNGR2 PRPSAP1 ANAPC13 MRPS26 CAV2 FBXO31 RNF213 DHRS4L2 ZNF665 GALNT14 FERMT3 TNFRSF1A FCGR2C PPIF TAPBP IMMT MAPK3 PRR11 ZBED3 IFI44L SMU1 PSMD13 NRGN EHMT1 CD1C SNX2 SNAPC1 HDDC2 ZNHIT3 ASL RPS14 FBXO40 WDR17 FBXO25 HYKK ZNG1F MYO1B KPNA3 GJC1 ME2 ARMC1 IDH2 CHI3L2 IFIT3 PI4K2B RDH5 GOSR2 TOB1 OR7D2 RIC3 ZNF717 TOX2 TMC6 UBA52 PTMA NAT10 TLR1 QDPR UBR7 SELENOS SIDT1 IVD MYCBPAP LPAR6 PRRC2A FAM53A DDX60L ZNF660 GAS7 GBE1 TMEM44 TMEM80 WBP1L MTHFR KLRB1 DMGDH SELENOP ERO1B TRIP10 HLA-DQA2 ALDH16A1 IGF2BP3 PARK7 GBP4 COMMD6 SPATA20 PLAC8 HSF2BP ADI1 COL4A3 CYB5R2 HLA-DMA ZNF714 SLC16A9 CD37 SYNGR1 IRF3 ASAH1 LEKR1 LBH PARP2 RAD51C APLP2 NOP53 CR2 TRA2B H2AC13 PLEK MTNAP1 ZNF682 TTC39B PLA1A SNED1 HLA-DRB1 KDM1A TNRC6C P2RX7 PPP1R13B PIK3C3 SDHA WDR18 FAM228B NDUFB8 C1orf115 ANKLE2 COMT SLFN12 PATJ ARL6IP5 KLKB1 NIBAN1 METTL27 TTLL12 RAB2B F2RL2 PIAS2 POLR2J ZFP36L2 PCNT FYB1 IGF1 CYBRD1 ASNSD1 NT5C3B ERVK3-1 CNTLN HSD17B1 DAB1 DDA1 UBTD2 MRPS11 ARL17B AZIN1 MTPN ACTR8 ZNF624 CRYBG3 CRTC3 KLF12 NOMO3 FXN HACD3 SDCCAG8 ZNF554 CCDC18 PWP2 TKT ATP2A3 PRPF6 HIBADH CPNE1 CFLAR PDZD8 EFHD2 SLC2A8 RBMS2 MYBL2 GNL3 ISCU DGKQ FAH ATP5MJ GOLT1B BTN3A2 GALNS MTRF1L TMEM140 MREG IRAG2 SPIRE1 NARS2 HEATR6 FAM161A ORC6 RFTN1 MICA MARVELD2 MEI1 PIMREG SCLY C11orf71 GTPBP8 SAMD11 TOR3A ZNF165 TAPBPL AKNA NCALD UGT2B17 FIGNL1 CRACR2B SUCLG2 LIPT2 SCD5 DMAC1 SERPINA1 NLRC4 SENP3 MX1 CNDP2 NDUFB2 FPGS HDHD2 MEST SLC22A1 UNC13C ATP5PO LRPAP1 C11orf21 GCAT CARS2 MTX3 GPNMB CD47 ZRANB3 USP6 CPNE8 GALNT7 HLA-DQB1 DDX59 AFF3 LDHC GIPC1 INAFM1 DPM3 MPZL3 TAS2R14 STC2 PASK ORMDL3 ELL3 COX17 PLXNB2 ARHGEF26 HMBOX1 ANKRD37 IL15 AMPD3 RAB29 CHRNB1 SEMA4A GPRC5C TCP11L1 NUDT2 SPATC1L GSTM4 MRPS16 ATP6V1E2 MGME1 CHST3 PIK3R5 RETSAT RAN PARP14 GSTM3 MTRF1 YIPF5 IRF4 NPLOC4 C11orf65 PRELID3B NIPSNAP3A PGPEP1 CCNL2 RPSA2 HSP90B1 AKT3 YME1L1 SLC68A1 PDHX JCHAIN DCP1B ATP23 MCM9 SIGLEC14 GSTK1 CCDC126 SLC10A7 SHMT1 PARP1 PGM1 DDX39A SPATA2L CCDC57 WEE1 GPR63 C19orf12 PTPRC IQGAP2 SH2D4A SREK1IP1 ZNF286A POGLUT1 SLC4A5 SLAMF7 IFNAR1 TNFRSF4 KRI1 RABIF MYDGF LIME1 SEL1L3 ZNF814 LRRC28 HELB CSF2RB CCDC141 ATAD3B CHTF18 DAAM1 CARM1 EFNA5 ZNF773 ARHGEF19 ATF7IP2 CLNK HNRNPU FASTKD1 LHPP KIAA1549L ZNHIT6 LPCAT3 OPTN CDCP1 SLFN5 HDHD3 TGOLN2 ALDH5A1 HYLS1 SLC43A1 CHMP2B RRP7A TLK1 PRICKLE1 SNX27 TVP23C-CDRT4 PCTP STRBP TBC1D1 C1QTNF9B DPP7 TMEM184B HNRNPL TNFRSF8 NLRC5 DNAH14 RPL12 CD22 NQO1 PTPN6 BRCA2 SH3GLB1 CD38 CARD8 TCF19 GRIP1 CIPC H1-3 COLGALT1 AIM2 NDUFA12 ECI2 MOB1A KCTD12 MUC20 DUSP14 TMEM50A FAM184B PDCD5 LY86 ZNF486 MXD3 MPI DIP2B DDAH1 NAA60 PKHD1L1 TTC7A SPC25 GAPDH GALNT10 MAP4K2 PIDD1 UBE2S OR10A5 POU2AF1 CRELD2 KLHL29 CERKL CTNNBIP1 ZC3HAV1 LCK CBY1 ATOSA FSCN1 TRIM73 ATP1B3 TSTD1 ENC1 UGDH MOB3A SPART DENND6B PHLDB3 ABCA6 POGLUT3 UBXN11 PARM1 N4BP3 PSMG4 PILRB CLCN6 ZNF787 BKGD BCL2L10 NTRK2 C6orf52 SDR39U1 CNKSR3 TMEM106B NMRK1 FAM24B SLC9A9 MBOAT2 LDLRAP1 TMEM68 ATP5MC2 MYOM2 FAM221A HSD17B7 TNFRSF17 CDC42EP3 SRI SLC2A1 TMEM200A HDGFL3 ZNF579 PLXDC2 ALKBH2 MYADM FAM184A CCDC102B LGALS2 POLR1E NCLN GRB2 WASHC2A CCDC137 ACVR2B ZSCAN23 ZNF572 ZNF100 ZDBF2 LMCD1 ZNF211 SHISA5 SH3PXD2A PRPF4 TNIP1 BPTF VKORC1 MMACHC CD59 DNAH8 SLC11A2 ANKDD1A ZFYVE19 MGST1 DMAP1 MRPL41 CCT6B POMZP3 U2AF1L4 KIF22 COL24A1 MZB1 MMP24 L3MBTL1 NET1 PPCDC CAMP VPS13C ENDOG OMA1 PRLR ARL11 TLDC2 CAPZA1 CCR6 CNN2 ULK4 PLEKHM1 SCO1 CHST11 GNL2 OR10A2 COL4A2 SCO2 TAX1BP3 PPP1R15A PTRH1 ALDH9A1 FRAT2 BCL11A STEAP2 IGF2R EIF1AD SLCO2B1 COQ5 BORA SPCS3 SLC15A4 LIPH DDT RCL1 ARHGAP27 RNFT2 GAS2 SELL FAHD1 EMC9 HPS1 ARHGAP22 EXOC2 KCTD17 ADGRE2 ST6GALNAC2 RELT SFT2D3 NT5M PVRIG SNX8 CNR2 GPX1 RAB8A PPARG TYW1B FOXRED1 TBC1D9 COG4 RHOBTB3 ARHGAP17 ZNF492 SNAPC4 YBEY GTF2H2 TUBGCP5 RWDD2A MGST3 ELF1 BCKDHB AGAP6 TMEM70 GNA12 DNA2 CLTB CHST2 SRGN CCDC102A ARPC1B TMEM144 SLC25A37 MKI67 CYP1B1 CASP7 PDE3B ATP6V1C2 AGA EPDR1 DDX39B TOR1A ZNF568 SLC25A23 COL4A4 HOOK1 CMSS1 MFF IPCEF1 ZNF518B FTL PLA2G4C STIMATE CAPN2 MANBA TMED4 RBCK1 PACSIN2 EVI2A CENPF MT1E BCR TP53I3 PTK2 PEG10 HOXB2 PM20D2 GCNT1 POLI GIPR LAMA2 SMCHD1 MTHFD1 EAF2 KMT5A DUSP22 CCR1 RMDN1 MIER3 ADGRE1 SLC16A11 SRP54 DOK6 RPL30 FZD6 MEF2C PNMA8A RIBC2 MTG2 TMEM268 UBFD1 SWAP70 SIGLEC5 LAPTM4B GRK4 IFIT1 WDR4 TM7SF2 ITIH4 LDAH SNAP29 TRIM26
Column: mmc4.xlsx-eGenes_IAV-GeneName

Paper: PMC9718543
